Source: Rummagene, which extracts columns of genes from supplementary tables. Genes are given as human symbols even where the study used another organism, and not in the table's order.

Genes (12): CA13, CACNA1B, CA4, CA1, CA14, C5AR1, BTK, CA5A, CA9, CA12, CA2, CA3
Column: 41598_2024_60721_MOESM1_ESM.pdf-138-BTK

Genes (33): IKBKB, TBXA2R, LCK, YES1, EPAS1, PIK3CD, FGR, PTPN6, GNAO1, CA14, ITK, PTPRC, MPEG1, CA3, RAC1, MAPK8, CA5B, SYK, ITGB2, EP300, HIF1A, JUN, HCK, CA7, CA2, JAK2, CA4, LYN, CA13, PIK3R1, IKBKG, CA9, SRC
Column: 41598_2024_60721_MOESM1_ESM.pdf-138-TLR8

Genes (5): CACNA1B, CACNA1H, CAMK2A, CACNA2D1, CALCRL
Column: 41598_2024_60721_MOESM1_ESM.pdf-139-CACNA1B

Genes (33): SCN5A, NOS1, PPP1CC, GABBR2, CHRM1, RASGRP1, HTR5A, CAMK2A, GNAO1, GABBR1, FKBP1A, GRM1, MAP2K1, SLC6A3, PDE3B, MDM2, EP300, OXTR, PDE4D, PDE4B, HDAC4, RAF1, MAPT, CACNA2D1, ESR2, CACNA1H, GRIA2, SCN9A, GNAI3, HDAC5, GNAI1, NOS3, GRM5
Column: 41598_2024_60721_MOESM1_ESM.pdf-139-RASGRP1

Genes (38): PIK3R1, JAK1, PIK3CA, PDPK1, PDE10A, RIPK2, GRIA1, GRIN1, SRC, TNFRSF1A, CDK5, TNF, GRIN2B, SCN5A, NLRP1, PLEC, PSEN2, PRKCD, RAC1, CDK5R1, CASP9, PDE4D, MDM2, JAK2, GRM1, PARP2, MAPK3, NOS1, PTK2, MAPK1, TRPV1, PDE3A, F2R, PTPN1, NFKB1, IKBKG, RELA, IKBKB
Column: 41598_2024_60721_MOESM1_ESM.pdf-140-PPP1CC

Genes (40): CCNB3, CCNA2, PTPN11, GABBR1, CCND1, CDK9, PRKCB, CCNE1, PYGL, HIF1A, GRM1, GNAI1, CDK2, GRM4, MDM2, KIF11, TTK, CCNH, CDK4, PLK1, TAS1R1, TERT, CCNT1, PCNA, WEE1, GABBR2, CDC25B, CDC25A, CCNB1, CENPE, PTK2, TAS2R31, CCNE2, GNAI3, GRM2, CCNB2, GRM5, CDK1, MELK, CDK7
Column: 41598_2024_60721_MOESM1_ESM.pdf-141-PARP1

Genes (39): CCND1, TERT, EP300, CCNB2, MDM2, FEN1, CDK2, CCNH, WEE1, PLK1, HDAC1, DBF4, KIF11, CHEK1, POLA1, CDK1, PIN1, CCNT1, YWHAG, TOP2A, CCNB3, CDK4, CCNE2, CENPE, TTK, CCNE1, TYMS, CDK7, CDC25B, MELK, DNMT1, CDK9, EZH2, CDC7, PRKDC, DUT, CDC25A, DHFR, PCNA
Column: 41598_2024_60721_MOESM1_ESM.pdf-142-CCNB1

Genes (32): DUT, CDK2, CHEK1, MELK, TTK, SHH, CCNT1, KIF11, CDK5, TYMS, CDK8, CDK1, PLK1, CCNB2, CDC7, FEN1, CDC25A, PCNA, CDK4, TOP2A, CCND1, WEE1, CENPE, CCNE1, XPO1, CCNB3, EZH2, CCNH, CDK9, CDK7, CDC25B, CCNE2
Column: 41598_2024_60721_MOESM1_ESM.pdf-143-CDC7

Genes (35): SMARCA2, LPL, PBRM1, TYMS, CDC25A, CDK1, CDK2, PPARG, CCNH, MELK, CCND1, CHEK1, CDK4, EP300, HDAC2, CDK7, CDK5, CDK9, PLK1, CCNB3, CCNE1, KAT2B, DUT, PLIN1, CCNT1, CRYAB, RXRA, PCNA, TTK, TOP2A, CCNE2, CDK8, KIF11, CENPE, FABP4
Column: 41598_2024_60721_MOESM1_ESM.pdf-144-PCNA

Genes (36): PIM1, JUN, CCNH, PSMB8, CDK2, JAK2, ESR1, SRC, HIF1A, PCNA, RORC, CDK5, PGR, CDK9, CDK4, LYN, RORA, HDAC3, SMARCA2, GSK3B, HDAC4, HDAC1, CDK7, XPO1, PSMB5, CCNE1, EP300, CCNT1, CDK1, CCNE2, FOS, STAT3, RELA, GBA1, CDC25A, SMARCA4
Column: 41598_2024_60721_MOESM1_ESM.pdf-145-DNMT3A

Genes (28): HDAC3, GBA1, ERCC5, CDK9, CDK5, PTGDR, WEE1, RXRA, PARP2, CCNT1, EP300, CDK4, CDC25A, CCNH, MELK, CDK7, CDK2, STAT3, PARP1, RARA, CCNE2, FEN1, KIF11, PCNA, CDK8, RARG, CDK1, HDAC1
Column: 41598_2024_60721_MOESM1_ESM.pdf-146-GSK3B

Genes (5): CCR9, CCR1, CCNT1, CCR2, CCR5
Column: 41598_2024_60721_MOESM1_ESM.pdf-147-CCNT1

Genes (23): CSF1R, CXCL8, PTGER1, MPEG1, JAK2, STAT3, GNAI1, CCR5, JUN, ITGB2, CDK2, CHRM1, CCR2, HCK, F2, TLR8, CDK1, CDK9, HTR2C, CXCL12, GNAI3, PTAFR, JAK3
Column: 41598_2024_60721_MOESM1_ESM.pdf-147-ESR1

Genes (35): GNAI3, MAPK14, CDC25B, CDK1, CDK4, PRKCA, CDK5, PNP, CXCL12, PKM, YWHAG, PIM1, CDK2, RAF1, KIF11, PRKCG, CENPE, JAK2, CDK5R1, TTK, MELK, TOP2A, NAMPT, FEN1, PLK1, JAK3, PSMB8, CHEK1, PSMB5, PRKCB, SIRT2, EP300, MAPKAPK2, LCK, WEE1
Column: 41598_2024_60721_MOESM1_ESM.pdf-148-GNAI1

Genes (35): FEN1, CSNK2A1, EGFR, CDK4, MDM2, CDK8, MAPT, POLA1, LYN, PIN1, KIF11, POLK, DHFR, POLH, CDK9, CENPE, CHEK1, SRC, PCNA, CDK1, TYMS, DBF4, HSP90AA1, MAP2K1, SHH, CDK2, HDAC1, MELK, DUT, TTK, EZH2, SAE1, CDK7, PLK1, PRKCE
Column: 41598_2024_60721_MOESM1_ESM.pdf-149-CDK1

Genes (37): MAPK3, GLI1, DNMT3A, PLK1, HDAC1, DBF4, SMARCA2, PCNA, EP300, POLA1, TERT, CDK4, MAPK1, EZH2, JAK3, TTK, DUT, FABP4, CDK7, PGR, PBRM1, CDK5, CDK8, CDK5R1, WEE1, KIF11, CHEK1, XPO1, POLL, LRRK2, LYN, PTGDR, FEN1, MDM2, TOP2A, CDK9, TYMS
Column: 41598_2024_60721_MOESM1_ESM.pdf-150-RXRA

Genes (5): CDK8, CDK5R1, CDK5, CDK7, CDK4
Column: 41598_2024_60721_MOESM1_ESM.pdf-151-CDK4

Genes (30): MAPT, EP300, NR3C1, EPHA4, CDK9, DNM1, HSP90AA1, JUN, ERCC5, HDAC1, RARG, CDK5R1, LRRK2, RARA, EPHA3, RAC1, JAK2, GSK3B, PPARG, ESR1, CDK7, CDK8, CDK5, PARP1, MAP2K1, FABP4, PCNA, LYN, PARP2, SRC
Column: 41598_2024_60721_MOESM1_ESM.pdf-151-SMARCA4

Genes (7): CES2, CES1, CDK9, CETP, CENPE, CDK8, CEL
Column: 41598_2024_60721_MOESM1_ESM.pdf-152-CDK8

Genes (37): TTK, STS, LPL, HSPA1A, PPARG, DHCR7, CES2, TOP2A, MGLL, KIF11, RXRB, HSP90AA1, CTRC, PLEC, RXRA, LIPA, MPO, LIPE, FEN1, LIPC, MSR1, PRKDC, CHEK1, NR1H2, PLIN1, PARP1, CYP3A4, MELK, LIPG, PLA2G7, PLK1, RBP4, ESR1, CDK9, CTRB1, TYMS, UGT2B7
Column: 41598_2024_60721_MOESM1_ESM.pdf-152-KAT2B

Genes (43): PCNA, HSP90AA1, KIF11, HTR2C, PTGER1, CHRNB4, NR1H3, GRM5, CHRNB1, PRKDC, KIT, GNAI3, DBF4, PIK3CG, POLA1, TYMS, FEN1, YWHAG, CHRM5, TOP2A, EZH2, TTK, MDM2, LPAR2, CHRM3, CHRNA4, PLK1, LPAR4, GRIN1, GNAI1, MTOR, CHRNB2, CHRNA7, LPAR3, WEE1, CHRNA3, CHRND, HTR5A, DNMT1, MELK, CSNK2A1, F2R, CHRNG
Column: 41598_2024_60721_MOESM1_ESM.pdf-153-LIPC

Genes (9): CHRM2, CHRNA7, CHRM5, CHRNA3, CHRM1, CHRNA4, CHRM3, CHRM4, CHRNB1
Column: 41598_2024_60721_MOESM1_ESM.pdf-154-CHRM1

Genes (24): CHRNB2, CHRND, LPAR3, LPAR4, PTK2, SRC, CHRM5, CXCL12, PIK3CG, F2, F2R, LPAR1, CHRNB4, CHRNA7, GNAI1, GNAI3, JUN, CHRNG, LPAR6, CHRNA4, JAK2, LPAR2, CHRNB1, GRM5
Column: 41598_2024_60721_MOESM1_ESM.pdf-154-CHRM2

Genes (12): CHRNB2, CHRNG, CHRNB4, CHRND, CLK3, CHRNB1, CLK2, COMT, CPB2, CNR1, CLK1, CNR2
Column: 41598_2024_60721_MOESM1_ESM.pdf-155-CHRNB1

Genes (28): MAOB, DRD2, CHRNB4, GPR18, MTNR1A, GNAI1, NR1H4, FABP1, PTK2, CLK2, MAOA, MTNR1B, PTPN1, FFAR4, CNR2, PTK2B, PNMT, HCAR2, CLK3, SRC, JAK2, CHRNG, GNAI3, NCOR2, CLK4, CHRND, UGT2B7, GYS1
Column: 41598_2024_60721_MOESM1_ESM.pdf-155-CHRNB2

Genes (6): CPT1A, CPB2, CRHR1, CRYAB, CSF1R, CSNK2A1
Column: 41598_2024_60721_MOESM1_ESM.pdf-156-CPB2

Genes (41): RORA, MME, HSPA1A, PTPN1, GNAI3, F2R, CTRC, PTPN2, YES1, EP300, MPEG1, HTR5A, PSEN2, GNAO1, HSP90AA1, GRIN1, PTPRC, RELA, PPARA, PIN1, VHL, PIK3R1, KDM1A, NDUFV1, WEE1, SRC, F2, LPL, JUN, F13A1, RXRA, HCK, FABP1, FGR, TOP2A, GNAI1, HDAC3, CTSS, ITGB2, MDM2, NR1H3
Column: 41598_2024_60721_MOESM1_ESM.pdf-156-TTR

Genes (10): CSNK2A1, CX3CR1, CTSD, CTRC, CTSK, CTSC, CTSB, CTSL, CTRB1, CTSS
Column: 41598_2024_60721_MOESM1_ESM.pdf-157-CSNK2A1

Genes (33): LDHA, GNAI3, MPEG1, MMP3, CTSV, MMP13, JAK3, CTSD, MMP7, ESR1, CXCL12, MMP12, SPHK1, GRIA1, NLRP3, PRSS1, TLR8, CXCL8, HDAC2, HCK, ITGB2, TPO, RXRA, JAK2, GNAI1, TLR2, CTSS, MMP9, CTSK, JUN, EP300, CTSL, PTPRC
Column: 41598_2024_60721_MOESM1_ESM.pdf-157-HDAC1

Genes (41): GRM1, MAP2K1, HTR2C, GNAI1, FGR, ESR1, PTPRC, PTK2, GRM2, GNAI3, PIK3R1, PTGER1, EP300, DNM1, LCK, F2, PTGFR, SRC, CXCR2, NFKB1, PTPN6, PIK3CG, DPP4, LPAR4, MAPK3, GRM4, RAC1, F2R, GNAO1, JAK2, STAT3, MAPK14, LPAR6, RAF1, PIK3CB, CXCR3, HCK, PTPN11, PIK3CA, GRM5, PPARA
Column: 41598_2024_60721_MOESM1_ESM.pdf-158-MAPK1

Genes (6): CYP17A1, CXCR2, CXCR3, CYP11B2, CYP11B1, CXCL8
Column: 41598_2024_60721_MOESM1_ESM.pdf-159-CXCL8

Genes (28): JAK3, HSD11B1, LPAR3, SRD5A2, SRD5A1, F2, FGR, TNF, PTGS2, CXCR2, GNAO1, RELA, LYN, JUN, JAK2, HSD17B3, LPAR2, HSD11B2, CYP19A1, STS, CYP11B2, HCK, CYP17A1, LPAR1, GNAI1, DNM1, GNAI3, HSD17B2
Column: 41598_2024_60721_MOESM1_ESM.pdf-159-CXCR3

Genes (5): CYP19A1, CYP2A6, CYP17A1, CYP1A2, CYP2C19
Column: 41598_2024_60721_MOESM1_ESM.pdf-160-CYP17A1

Genes (28): HSD11B1, TYMP, SRD5A2, PLA2G2C, HSD17B3, PLA2G4B, PLA2G5, CYP19A1, PLA2G1B, CYP2C9, HSD17B2, UGT2B7, CYP2D6, PLA2G4A, HPGDS, HSD17B1, CYP2A6, PLA2G6, PLA2G10, SRD5A1, CYP2C19, STS, IDO1, PLA2G2A, EPHX1, CYP1A2, CYP3A4, NR1I3
Column: 41598_2024_60721_MOESM1_ESM.pdf-160-SRD5A1

Genes (21): PTGS1, PLA2G2C, PLA2G4A, MAOB, PLA2G4B, PLA2G1B, PLA2G10, PLA2G6, STS, HPGDS, EPHX1, HSD17B2, UGT2B7, EPHX2, PLA2G5, PLA2G2A, CYP3A4, HSD11B1, CYP2D6, MAOA, PTGS2
Column: 41598_2024_60721_MOESM1_ESM.pdf-161-PLA2G1B

Genes (9): DHODH, CYP3A4, DHCR7, CYP51A1, DHFR, DNM1, DDR1, DBF4, DDR2
Column: 41598_2024_60721_MOESM1_ESM.pdf-162-CYP3A4

Genes (38): PLA2G4A, NDUFS8, EPHX1, FDPS, FDFT1, PDGFRB, SRC, HSD11B1, SIGMAR1, HMGCR, LIPA, FLT4, SPTLC2, SQLE, LRRK2, MAOB, TYMS, PLK1, TTK, MAOA, QDPR, POLA1, MAPK1, EPHB4, SOAT1, DHCR7, SREBF2, KIF11, HSD17B1, RAF1, TXK, EGFR, STS, PCNA, PTPN11, LSS, MAPK3, GABRA6
Column: 41598_2024_60721_MOESM1_ESM.pdf-162-PLA2G2A

Genes (8): DPP9, DRD1, DRD2, DNMT1, DRD3, DNMT3A, DPP4, DNM1
Column: 41598_2024_60721_MOESM1_ESM.pdf-163-DNM1

Genes (38): F2R, SRC, STAT3, GABRA2, SMARCA2, HCK, FAP, NTRK1, SMARCA4, MME, PBRM1, GNAI3, HRH3, GABRA3, EPHB3, TBXA2R, HDAC1, HTR5A, EZH2, SLC6A3, GABRA5, DYRK1A, GRIN1, DNMT3A, GABRA1, SAE1, EPHB4, PCNA, KDM1A, DRD4, GNAI1, FGR, PARP1, GAK, PRCP, HDAC2, F2, GRIN2B
Column: 41598_2024_60721_MOESM1_ESM.pdf-163-MAP2K1

Genes (8): DRD5, DYRK2, DYRK1A, DRD4, EDNRA, DUT, EGFR, DUSP3
Column: 41598_2024_60721_MOESM1_ESM.pdf-164-DRD4

Genes (36): MAPK14, FNTA, PPARA, NR3C1, MCL1, PDGFRA, MAPK3, TYMS, GNAI1, TLR2, JAK2, HTR5A, PTPN7, MAPK8, TGM2, HSP90AA1, FNTB, RAF1, EP300, PLK1, MDM2, PDGFRB, HDAC7, GNAI3, MAPT, PCNA, F2, FEN1, MAPK1, POLA1, EGFR, SAE1, HSPA1A, MAPK10, RAC1, TNFRSF1A
Column: 41598_2024_60721_MOESM1_ESM.pdf-164-GNAI3

Genes (43): PRKCZ, SYK, FGR, RAC1, IKBKG, LPAR2, STAT3, PIK3CB, LCK, TNK2, MAPT, PTK2, HSPA1A, JAK3, PTPN6, ITK, LRRK2, GNAI3, PTPRF, LPAR3, PRKCB, PIM1, RGS4, PLAU, MMP3, PIK3CA, JAK1, RET, IGF1R, MET, INSR, PIK3C2B, NR2F2, ERBB2, EPHB4, PIK3CD, TYK2, GNAI1, MAPK8, PRKCE, LPAR1, HDAC6, ITGB2
Column: 41598_2024_60721_MOESM1_ESM.pdf-165-MAPK3

Genes (6): EIF2AK1, EP300, EGFR, EIF4H, EGLN1, ELANE
Column: 41598_2024_60721_MOESM1_ESM.pdf-166-EGFR

Genes (39): HIF1A, HDAC7, PRKCB, HSP90AA1, F2, PRKCG, MAPK14, MTOR, MMP1, PTK2B, ESR1, PTPN11, HDAC5, SIRT2, IKBKB, HDAC10, NFE2L2, MMP7, PTPN1, LYN, PIK3R1, MPO, PRKCA, EPAS1, HCK, SRC, NR1H2, MAPK1, PTPN2, MMP8, NR1D1, IKBKG, FOS, YES1, G6PD, PYGL, NFKB1, NR3C1, VHL
Column: 41598_2024_60721_MOESM1_ESM.pdf-166-JAK2

Genes (43): RARB, PTGDR, FEN1, THRB, PGR, ERCC5, NR1H3, PRKCD, VDR, PCNA, HDAC9, FABP4, TNF, PARP1, SPHK1, RXRA, HSPA1A, MAPT, LDHA, PRKCA, HDAC4, THRA, NOS3, RORA, PLK1, SMARCA2, PRKDC, FABP1, MTOR, VHL, MDM2, RXRB, PLIN1, MAPK8, ESR2, PPARD, RARG, RXRG, LPL, PTGS2, HDAC11, NCOR2, HDAC8
Column: 41598_2024_60721_MOESM1_ESM.pdf-167-RARA

Genes (5): EPAS1, EPHA4, EPHA3, EPHB3, EP300
Column: 41598_2024_60721_MOESM1_ESM.pdf-168-EP300

Genes (32): HDAC1, EPHB4, FOS, JUN, NCSTN, EPHA4, ESR1, YES1, EPHB3, EPAS1, PPARG, VHL, PSEN1, HIF1A, KAT2B, PPARA, SRC, HDAC3, STAT3, RELA, HDAC2, FGR, HCK, LYN, NCOR1, FGFR1, NR3C1, NR4A1, HDAC6, LCK, IKBKG, STAT6
Column: 41598_2024_60721_MOESM1_ESM.pdf-168-EZH2

Genes (5): EPHB4, EPHX1, EPHB3, ERBB2, EPHX2
Column: 41598_2024_60721_MOESM1_ESM.pdf-169-EPHB3

Genes (36): MAPK8, SYK, PSEN2, ITK, FGR, JAK2, NCSTN, PTK2, ROCK1, JAK3, YES1, MAP2K1, PIK3CA, FLT4, RAC1, NOS2, PIK3CB, PTK2B, IDH1, ROCK2, HPGDS, PSEN1, PIK3R1, PAOX, PSENEN, NTRK1, SRC, STAT3, TXK, IGF1R, JAK1, SLC27A2, PDGFRA, PIK3CD, MMP9, PDGFRB
Column: 41598_2024_60721_MOESM1_ESM.pdf-169-SRC

Genes (41): MAPK14, PGR, PSEN2, MAPK10, HDAC1, NR3C1, RPS6KA3, HDAC3, S1PR3, STAT3, PTK2, MAPK8, ESR2, MDM2, MAPK3, GNAI3, MAPK1, PTPN11, PARP1, RPS6KB1, PSEN1, TERT, NCOR1, NFKB1, PCNA, HDAC4, FOS, NOS3, POLK, SRC, IGF1R, KAT2B, PARP2, HSP90AA1, NR2F2, JUN, GNAO1, GNAI1, PIK3CA, PRKDC, KDM1A
Column: 41598_2024_60721_MOESM1_ESM.pdf-170-PIK3R1

Genes (34): HSP90AA1, HDAC5, MAPK8, MAPK1, RARB, HIF1A, FOS, MAPK3, KIF11, RPS6KB1, PIK3R1, RARA, NCOR1, PPARG, GNAI1, RARG, PIK3CA, RELA, NCOR2, PTK2, HDAC7, GNAI3, MELK, NOS3, NR1H4, RXRA, SRC, MAPK14, TOP2A, HDAC3, TTK, MAPK10, SMARCA4, JUN
Column: 41598_2024_60721_MOESM1_ESM.pdf-171-KDM1A

Genes (34): HCK, PRSS1, SRC, LPAR1, GNAO1, SERPINA6, F2, HDAC1, TYR, RAF1, PTGER1, MMP1, LPAR3, LPAR6, HDAC2, PLAU, GRM1, FGR, GRM4, LPAR2, MAPK1, GRM5, LPAR4, GNAI3, MAP2K1, PIK3CG, GRM2, HTR2C, PPARA, PTGFR, GNAI1, MAPK3, FABP1, F2R
Column: 41598_2024_60721_MOESM1_ESM.pdf-172-KDM1A

Genes (7): FABP3, FABP5, FDFT1, FABP1, FABP4, FABP2, FDPS
Column: 41598_2024_60721_MOESM1_ESM.pdf-173-FABP1

Genes (29): LPL, FABP5, GGPS1, NCOR2, HNF4A, LSS, PIN1, NR1H4, NR1H3, FKBP1A, JUN, NCOR1, SQLE, LIPE, FNTB, PPARA, RXRA, FABP2, PPARG, PPARD, FDFT1, FDPS, RELA, FABP4, FNTA, HMGCR, GLO1, HDAC3, SREBF2
Column: 41598_2024_60721_MOESM1_ESM.pdf-173-LIPE

Genes (39): KIF11, TTK, S1PR1, HTR1A, TLR8, STAT3, PIK3CD, RAD52, TYMS, MELK, NTRK1, TLR2, SREBF2, PTK2, PDGFRB, PIK3CG, PARP2, KDR, LCK, FLT3, PLK1, GNAI1, PIK3CB, PKM, S1PR4, HSP90AA1, PCNA, PTPN11, MAPK1, POLA1, PTPN1, MAPK14, PIK3R1, PARP1, PIK3CA, FLT1, POLB, MAPK3, TOP2A
Column: 41598_2024_60721_MOESM1_ESM.pdf-174-IDH1

Genes (5): FKBP1A, FLT1, FLT3, FGR, FLT4
Column: 41598_2024_60721_MOESM1_ESM.pdf-175-FGR

Genes (31): PIK3CD, PTPN11, SRC, PDE4D, HCK, PIK3CA, PTK2B, PDE4B, STAT3, IKBKG, MTOR, PIK3CB, SYK, PRKCZ, ITGB2, LCK, PIN1, TXK, LYN, KIT, KDR, TGFBR1, FLT4, RPS6KB1, PRKCD, PTK2, ITK, PIK3R1, GNAI3, YES1, PLA2G4A
Column: 41598_2024_60721_MOESM1_ESM.pdf-175-MPEG1

Genes (39): STAT3, PIK3CA, MAPK1, HMOX1, LPAR2, NTRK1, PRKCB, PIK3CB, PRKCA, NFE2L2, PGGT1B, PIK3R1, FNTB, LPAR3, GGPS1, PIK3CD, LPAR1, HIF1A, LYN, PTK2, SYK, RORA, PPARG, NCOR2, MAPK3, PRKCG, TNF, RPS6KB1, KDR, RELA, HDAC6, NR3C1, SRC, PIM1, NR4A1, MAPK14, RORC, MAPK10, MAPK8
Column: 41598_2024_60721_MOESM1_ESM.pdf-176-KIT

Genes (5): GABBR1, GABBR2, GABRA2, G6PD, GABRA1
Column: 41598_2024_60721_MOESM1_ESM.pdf-177-FOS

Genes (24): TAS2R31, TAS1R1, GRM5, LDHA, TGM2, PRKCG, GABRA3, GNAI3, GABRA1, GLRA1, HTR5A, GCK, GABRA2, GRM4, GABRG2, GABRA5, GABRB2, GABRA6, GABRB3, GABBR2, GRM2, GRM1, PKM, GNAI1
Column: 41598_2024_60721_MOESM1_ESM.pdf-177-JUN

Genes (14): GBA1, GABRB3, GCGR, GABRA6, GCK, GABRB2, GABRA5, GABRA2, GGPS1, GABRA3, GLI1, GBA2, GABRG2, GAK
Column: 41598_2024_60721_MOESM1_ESM.pdf-178-GABRA2

Genes (21): GRIN1, GNAO1, PSMB8, GNAI3, GLB1, GABRB2, GABRA6, PSMB5, GABRA5, GLRA1, HTR5A, GRM5, SREBF2, GRIA2, GABRB3, GBA2, GNAI1, LRRK2, HDAC2, GABRG2, HDAC1
Column: 41598_2024_60721_MOESM1_ESM.pdf-178-GABRG2

Genes (43): MMP14, MAOA, XPO1, MTNR1A, PTPN11, NDUFB10, HTR1E, GSK3B, PTGER2, GNAO1, MMP16, PRKCE, S1PR5, PTGER1, HTR5A, PRKCB, PIK3CB, HDAC2, PSMB8, OXTR, MAPK1, MAPK3, MTNR1B, SHH, PIK3CA, GLI2, S1PR4, MAPK14, NOS3, PSMB5, PRKCG, HTR1A, S1PR1, MAOB, PTK2, HDAC1, PIK3CD, LRRK2, MAP2K1, OPRD1, LCK, PRKCD, IGF1R
Column: 41598_2024_60721_MOESM1_ESM.pdf-179-GNAI1

Genes (43): RGS4, SRC, HCK, LYN, PTGER1, PIK3CG, RAC1, GRM2, PRKCA, MAPK14, PIK3CB, PLA2G4B, MTNR1B, PIK3R1, MAPK10, IGF1R, OPRM1, GNAI3, S1PR3, LPAR1, PTGER2, MMP16, GRM1, MAPK3, PRKCB, HTR1B, PIK3CA, GNAO1, MAPK1, HTR5A, PTK2B, LRRK2, PRKCG, PRKCE, MAPK8, PLA2G4A, NOS3, S1PR2, MTNR1A, S1PR1, OPRD1, S1PR4, HCAR2
Column: 41598_2024_60721_MOESM1_ESM.pdf-180-HTR1D

Genes (35): PTK2, SRC, MMP14, LCK, S1PR3, S1PR5, PLA2G4B, MAPK1, LYN, GRM1, MAPK14, LPAR1, HTR1B, PIK3R1, PLA2G4A, HCK, RGS4, OXTR, PIK3CD, PTPN11, PIK3CG, GRM2, LRRK2, OPRM1, MAPK10, S1PR4, HCAR2, HTR1A, HTR1D, RAC1, OPRD1, S1PR2, NOS3, PRKCA, MAPK8
Column: 41598_2024_60721_MOESM1_ESM.pdf-181-HTR1E

Genes (6): GPR174, GNAO1, GRIN1, GPR18, GRIA1, GRIA2
Column: 41598_2024_60721_MOESM1_ESM.pdf-182-GNAO1

Genes (31): PRKCG, MTNR1B, PRKCA, PTPRC, PRKCB, MDM2, MAPK3, RAC1, ITGB2, PRKCE, PTK2B, P2RX7, S1PR5, HTR3A, GRIN1, P2RY10, PPP1CC, P2RX3, HDAC1, HTR5A, ITK, MAPK10, HDAC2, GRIN2B, GRM5, GRIA2, RGS4, HCAR2, MTNR1A, LYN, SRC
Column: 41598_2024_60721_MOESM1_ESM.pdf-182-S1PR1

Genes (6): GRM2, GRM1, GRIN1, GRIN2B, GRM4, GRM5
Column: 41598_2024_60721_MOESM1_ESM.pdf-183-GRIN1

Genes (27): HTR3A, TAS2R31, PRKCA, PRKCG, HTR5A, GRIN2B, GRM1, PPP1CC, HTR2A, P2RX7, RPS6KA3, YES1, PRKCB, GRM2, MAPT, GRM4, TAS1R1, LYN, NOS1, HRH3, GRM5, PLA2G4A, RAC1, RORA, PTPN11, SRC, PTK2B
Column: 41598_2024_60721_MOESM1_ESM.pdf-183-GRM5

Genes (7): HCK, GSR, GSK3A, HCAR2, GRM5, GYS1, GSK3B
Column: 41598_2024_60721_MOESM1_ESM.pdf-184-GRM5

Genes (35): MCL1, S1PR4, MAP2K1, HPGDS, RAF1, PRKCZ, IKBKG, MAPK1, MAPT, MTNR1A, RPS6KB1, PRKCD, PRKCG, GSK3B, LRRK2, MAPK14, PSEN1, PRKCB, PPP1CC, JUN, PASK, HSP90AA1, PDPK1, YWHAG, WNT3A, NR3C1, PIN1, MTNR1B, PRKCA, NDUFS1, PTK2B, NAMPT, PYGL, NFE2L2, GYS1
Column: 41598_2024_60721_MOESM1_ESM.pdf-184-PRKCA

Genes (42): VHL, PTPRC, PIK3R1, PIK3CG, THRA, TLR8, PTPN11, SMARCA2, SRC, YES1, S1PR1, HCRTR2, STAT3, HDAC5, PIK3CD, RARA, PPARG, MPEG1, TNK2, LCK, PTGDR, NCOR1, PIK3CA, PRKCD, ITGB2, PIK3CB, KAT2B, PPARD, NFKB1, LYN, PTK2, SYK, MDM2, PTK2B, HDAC7, HDAC3, NR3C1, PDGFRB, IL6ST, ITK, JAK1, TERT
Column: 41598_2024_60721_MOESM1_ESM.pdf-185-TLR2

Genes (34): VHL, PPARG, HDAC3, NCOR2, PCNA, THRB, HDAC7, JUN, SMARCA2, RXRG, PARP1, RARG, PPP1CC, TOP2A, KDM1A, HDAC6, RXRB, NR3C1, THRA, NCOR1, KAT2B, XPO1, PPARD, HIF1A, HDAC2, STAT3, RXRA, NFKB1, RELA, OPRM1, HDAC5, SMARCA4, RARA, HDAC9
Column: 41598_2024_60721_MOESM1_ESM.pdf-186-RARB

Genes (35): KDM1A, TNF, KAT2B, NR1H3, NCOR1, PPARG, THRA, HDAC4, RXRA, RARA, OPRM1, THRB, PARP1, NR1H2, NFKB1, PPARD, RARG, TNFRSF1A, JUN, NR1D1, XPO1, SMARCA4, RXRG, PPARA, RELA, STAT3, HDAC7, HIF1A, NCOR2, HDAC9, HDAC5, RORA, RARB, SRC, RXRB
Column: 41598_2024_60721_MOESM1_ESM.pdf-187-RXRG

Genes (5): HDAC8, HDAC4, HDAC6, HDAC7, HDAC5
Column: 41598_2024_60721_MOESM1_ESM.pdf-188-HDAC3

Genes (24): NR1H2, KAT2B, LRRK2, YWHAG, PPARG, HDAC7, HIF1A, NR1H3, HDAC5, SIRT2, PBRM1, NCOR1, NR3C1, JUN, PKM, MAPK1, XPO1, NCOR2, MAPT, VCP, HSP90AA1, PRKCA, KDM1A, MAPK3
Column: 41598_2024_60721_MOESM1_ESM.pdf-188-NCOR2

Genes (11): HSD17B2, HDAC8, HNF4A, HIF1A, HSD17B1, HMGCR, HSD11B1, HDAC9, HRH3, HMOX1, HPGDS
Column: 41598_2024_60721_MOESM1_ESM.pdf-189-HDAC8

Genes (36): MAPK3, HNF4A, MAPK14, JUN, SRC, LRRK2, NR3C1, RORC, HSD11B2, NR1I2, PTGS1, NFE2L2, PTGES, PIM1, STAT3, PPARA, LDHA, NOS3, HSP90AA1, VHL, RORA, NR1H4, NCOR2, SREBF2, PPARG, PTGS2, VCP, KAT2B, MDM2, RXRA, HSD17B2, HTR5A, SQLE, NCOR1, MAPK1, UGT2B7
Column: 41598_2024_60721_MOESM1_ESM.pdf-189-NCOR1

Genes (42): ROCK2, RIPK2, PIK3CA, PGR, NR3C2, SRD5A1, NTRK1, LCK, PIK3R1, RAC1, PRKCE, PRKCA, VCP, NR3C1, TNK2, KDR, MDM2, HSD17B3, UGT2B7, TERT, MAP3K11, MAPT, PIM1, STAT3, MCL1, MAPK1, RAF1, NR1I3, PRKCD, MET, PTK2B, NOS2, VHL, LIMK1, MAPK3, LRRK2, NOS3, YWHAG, WEE1, RPS6KB1, SRD5A2, KCNH2
Column: 41598_2024_60721_MOESM1_ESM.pdf-190-SRD5A2

Genes (13): HTR5A, HTR2A, HTR2C, HTR6, ICAM1, HTR2B, HTR1A, HTR1E, HSPA1A, HSP90AA1, HTR3A, HTR1B, HTT
Column: 41598_2024_60721_MOESM1_ESM.pdf-191-HSP90AA1

Genes (38): HTR2C, PDPK1, MAPK10, HTR5A, PRKCA, HTT, NLRP3, PGR, HSPA1A, JAK2, PTK2, MAPK8, PIK3R1, LYN, HTR1D, HTR2B, PTGER1, PABPC1, TGFBR1, VCP, MCHR1, PPARA, NR3C1, PTK2B, HTR7, SRC, IKBKG, MAPK1, HTR1B, MTOR, HTR2A, NCOR1, STAT3, IKBKB, MAPT, PSMB5, NR3C2, MAPK3
Column: 41598_2024_60721_MOESM1_ESM.pdf-191-ROCK1

Genes (5): IDO1, IGF1R, IDH1, ICAM1, IKBKB
Column: 41598_2024_60721_MOESM1_ESM.pdf-192-ICAM1

Genes (42): MAOA, MAOB, MDM2, PTK2, NOS2, TNFRSF1A, PRKCQ, ITGAL, MAPK1, PIK3R1, RAF1, TNF, PDPK1, MAPK3, RELA, PRKCE, S1PR1, INSR, RPS6KB1, MTOR, PCNA, PIK3CA, TLR1, SRC, PAOX, PRKCD, JAK1, PIK3CD, STAT3, TDO2, TLR2, PTPN11, JAK2, SLC27A2, PRKCB, PIK3CB, S1PR3, RIPK2, ITGB2, PRKCZ, PTPN1, NFKB1
Column: 41598_2024_60721_MOESM1_ESM.pdf-192-RELA

Genes (34): PRKCB, TNFRSF1A, SRC, LCK, PRKCZ, IKBKG, RIPK2, TYK2, RELA, PRKCA, RPS6KB1, PTPN11, PIK3R1, PTPN6, PIK3CA, MAPK3, JAK3, PRKCQ, PDPK1, TLR1, MAP2K1, PIK3CD, MAPK1, JAK2, TLR2, PTPRF, PRKCE, NFKB1, TNF, STAT3, JAK1, NTRK1, PRKCD, PIK3CB
Column: 41598_2024_60721_MOESM1_ESM.pdf-193-PRKCA

Genes (5): ITGB2, ITGAL, JAK1, ITK, INSR
Column: 41598_2024_60721_MOESM1_ESM.pdf-194-INSR

Genes (30): PIK3CD, MPEG1, P2RY10, PTPN6, LYN, PTPN2, PTK2, PDPK1, MMP9, MAPK1, PTPRC, PTK2B, PIK3R1, PTPN1, TLR2, SRC, LCK, PIK3CB, S1PR4, PIK3CA, YES1, PRKCZ, PIK3CG, PTPN11, TNFRSF1A, PLAU, ITGB2, SYK, NFKB1, TXK
Column: 41598_2024_60721_MOESM1_ESM.pdf-194-PPP1CC

Genes (35): SYK, MAPK1, PTPN2, LCK, MAPK8, MAPK3, JAK2, PRKCZ, MDM2, RAF1, NFKB1, PRKCE, MET, PRKCB, MAP3K11, STAT3, KDR, PIK3CA, TYK2, PTPN1, PTPN11, PDGFRB, PTPN6, KIT, PIK3R1, PDGFRA, STAT6, MAP2K1, PIK3CD, PIK3CB, JAK3, PRKCD, PTK2B, TNFRSF1A, SPHK2
Column: 41598_2024_60721_MOESM1_ESM.pdf-195-MAPK14

Genes (35): LYN, PIK3CB, PDGFRA, PIK3R1, PRKCB, JAK3, PTPN2, MAP3K11, STAT6, PRKCZ, MAPK3, PIK3CA, MAPK8, MAPK14, MET, PIK3CD, PRKCE, SRC, PTPN1, PTPN6, YES1, PDGFRB, TYK2, PRKCD, RELA, PIK3CG, SYK, PTK2, STAT3, NOS2, PTPN11, LCK, PTK2B, MAPK1, MAP2K1
Column: 41598_2024_60721_MOESM1_ESM.pdf-196-MAP2K1

Genes (41): MAPK14, PPARA, VHL, TNF, LPAR3, NCOR1, RARB, RARG, NCOR2, PGR, SIRT2, MAPK10, SMARCA4, PPARG, RELA, SRC, RXRB, NOS3, KAT2B, SMARCA2, RARA, MMP1, NFE2L2, LPAR2, THRA, THRB, NR3C1, KDM1A, MMP9, LPAR1, LDHA, NOS2, SYK, NR1H3, MAPK3, MDM2, LPL, LYN, PIN1, RXRG, MAPK8
Column: 41598_2024_60721_MOESM1_ESM.pdf-197-RPS6KB1

Genes (12): KCNN1, KDM4A, KDM1A, KCNE1, KCNK2, KCNN3, KAT2B, KCNN2, KCNA5, KCNN4, KCNH2, KCNA3
Column: 41598_2024_60721_MOESM1_ESM.pdf-198-KAT2B

Genes (23): KCNH2, METAP2, NR1H2, SMARCA4, RXRB, PRKCB, KCNN3, PRKDC, KCNA5, PRKCG, KDM4A, KCNK3, KCNQ1, PRKCA, KCNN4, KCNN2, PPARG, RXRA, NCOR1, NR1H3, RELA, PTGDR, SRC
Column: 41598_2024_60721_MOESM1_ESM.pdf-198-RXRA

Genes (36): TTK, PIK3C2B, ROCK2, TXK, POLA1, RXRA, PTPRO, PLK1, PTK2B, NR1H3, TOP2A, YES1, PTPN2, SRC, MAPK14, PCNA, RPS6KB1, RAC1, PIK3CA, PTPN6, MELK, PIK3CD, TYMS, MAPK8, PTPN11, PIK3CG, LCK, PTK2, NOS3, PIK3R1, PIK3CB, MET, ROCK1, LYN, PRKCA, STAT3
Column: 41598_2024_60721_MOESM1_ESM.pdf-199-RXRB

Genes (5): LAP3, LCK, LIMK1, LIPA, LDHA
Column: 41598_2024_60721_MOESM1_ESM.pdf-200-KIT

Genes (42): MIF, PIK3CB, PIK3R1, PTPN6, PDGFRB, MAPK3, LRRK2, PTK2B, YES1, PRKCD, PRKCB, PRKCQ, PKM, NDUFS5, PTPN11, PDPK1, PTK2, LYN, MAPT, SRC, PRKCE, PIK3CA, RAC1, LTA4H, S1PR1, MAP2K1, STAT3, ROCK1, RELA, PCNA, QDPR, MAPK1, SYK, ROCK2, MAPK8, PTPRC, TYK2, NFKB1, PRKCZ, MAPK14, STS, MAPK10
Column: 41598_2024_60721_MOESM1_ESM.pdf-200-PIK3R1

Genes (7): LIPE, LIPC, LPAR1, LNPEP, LIPG, LPAR2, LPAR3
Column: 41598_2024_60721_MOESM1_ESM.pdf-201-LIPC

Genes (21): LPL, RELA, PIK3R1, PTK2, PLA2G7, PLIN1, MSR1, LPAR3, PTK2B, LPAR6, NFKB1, PIK3CB, LYN, MGLL, LPAR2, TNKS2, YWHAG, PRKCZ, LIPG, PIK3CG, LPAR4
Column: 41598_2024_60721_MOESM1_ESM.pdf-201-LIPE

Genes (6): LRRK2, LPAR4, LSS, LPAR6, LYN, LPL
Column: 41598_2024_60721_MOESM1_ESM.pdf-202-LPAR3

Genes (39): PRKCQ, PTPN1, MAP2K1, PDGFRB, NR1H3, PKM, MAPT, PIK3CB, MGLL, MSR1, PLA2G7, MAPK3, PPARA, RPS6KA5, RAC1, PCNA, YWHAG, NR3C1, PLK1, SQLE, RAF1, NFKB1, SREBF2, RELA, PRKCG, MAPK1, MTOR, PLEC, PIK3CG, STAT3, LPAR6, PTPN11, PIK3CA, TXK, PRKDC, PPARG, MAPK14, RXRA, SPTLC1
Column: 41598_2024_60721_MOESM1_ESM.pdf-202-LPAR4

Paper: PMC11130167 (part 3 of 4)
